Gene lists read by software from the paper's tables and supplementary files (Rummagene). Names were converted to human gene symbols, whatever the organism studied; row order is not kept.

Genes (45): CD24, CCN2, TNFAIP3, CLDN4, SAT1, IER3, CUL3, UPP1, LAMC2, MT2A, C1R, DPYD, OLFML2A, AKR1C1, ALDH3A1, ALDH3B2, CILK1, TFPI2, APOL1, VAV3, CA12, TRIM22, MT1F, SERPINB13, CPE, CDKN1C, AKR1C2, PLCB4, DDX60, MXRA5, TMT1A, CA2, SSBP2, C1RL, TNFSF10, CLIC3, S100A8, ST6GAL1, EPB41, SOD2, PRSS3, ACSL1, CLN5, AQP3, KLRC3
Column: 1471-2407-10-248.nxml--Gene_Symbol
Caption: To obtain a more global view of the possible ability of Pim**1**  List of common genes altered by Myc induction and by Pim1 expression in RWPE1-MYC-ER cellsCTGFDXS542IER3LAMC2MT1FMT2APRSS3TFPI2UPP1ACSL1AKR1C1AKR1C2ALDH3A1ALDH3B2AMY1A/-2BAPOL1AQP3BTN3A2/3C1RC1RLC2, CFBCA12CA2CD24CDKN1CCLDN4CLIC3CLN5CPECUL3DDX60DPYDEPB41ICKKLRC1/2KLRC3METTL7AMXRA5NIACR2OLFML2APLCB4S100A8SAA1/2SAT1SERPINB13SOD2SSBP2ST6GAL1TNFAIP3TNFSF10TRIM22UGT1A1-10VAV3

Paper: PMC2886047
